Paper: PMC9245291
Source: Rummagene, which extracts columns of genes from supplementary tables. Genes are given as human symbols even where the study used another organism, and not in the table's order.

Column: 12987_2022_Article_348.nxml--Rat_TPM
Caption: 7 days. 13 different CA isoforms were expressed in the rat choroid plexus, with CA**2**  Expression levels, the fold change (Log2FC), and the % change of main transporters, channels and carbonic anhydrases in the rats choroid plexus after treatment with either control solution (CTRL) or 100 mg ml−1 AZE p.o. for 7 days (AZE), in transcripts per million (TPM). Control values for carbonic anhydrases are those from Table 1CA2CAXIVCAIVCAXIICAXICAVICAXIIICAIXCAVBCAIIIKCNJ13AQP1TRPV4ClC-6FXYD1NKA.b1NKA.b2NKCC1NKA.a1AE2NCBEKCC1KCC4NBCE2NHE6NHE1KCC3
Genes (14): CA1, CA13, CA14, CA8, CA10, CA6, CA2, CA12, CA3, CA4, CA11, CA7, CA9, CA5B

Column: 12987_2022_Article_348.nxml--Unnamed_0
Genes (24): CA9, SLC4A10, SLC4A2, CA14, CA5B, AQP1, SLC12A6, SLC9A6, SLC4A5, SLC12A7, CA13, ATP1B2, CA4, ATP1B1, TRPV4, CA6, CLCN6, CA3, SLC9A1, SLC12A2, SLC12A4, CA11, CA12, ATP1A1

Column: 12987_2022_Article_348.nxml--Gene
Genes (18): SLC9A1, SLC12A7, SLC4A10, CA13, CA12, AQP1, KCNJ13, CA3, CA2, SLC9A6, CA5B, SLC12A2, TRPV4, SLC12A6, CA9, SLC12A4, FXYD1, CA4
